Gene lists read by software from the paper's tables and supplementary files (Rummagene). Names were converted to human gene symbols, whatever the organism studied; row order is not kept.

Genes (73): CRYBG3 POU2AF2 FARP1 TGFB3 CYP1A1 OR14C36 DKK3 OCA2 ZNF844 TIMP2 OTX1 TMEM128 PCDHB6 MGAT3 ADGRD1 ZC3H12A SSMEM1 SORCS2 CDX1 BANP CTBP2 MAD1L1 FAM193B FAM120B PSMB8 ZACN PRKAG2 SYT7 SFSWAP L3HYPDH NUDT1 JAKMIP3 GSTM1 SP6 SEL1L2 KLK10 LRRC61 NWD2 DDX11 ZSCAN1 SSTR4 SFTA2 WDR90 RBM19 CAPN3 MUCL1 RDH11 TUBA3D ACOT11 NFIA KRTAP3-3 SLC5A11 TBKBP1 L3MBTL4 ABO KIAA1671 S100A14 FHIT BNIP3 TMEM163 CDK2AP1 AKIP1 C2orf69 OPCML PTPRN2 CD80 MYDGF GRAMD2B KIF26A MCF2L LANCL2 CACNA1E DNAAF5
Column: 13148_2022_1390_MOESM9_ESM.xlsx-TableS1_HLA-DR_TB_DMC-Unnamed_3
Caption: and differentially methylated genes (DMGs), n = 137 for the alveolar macrophages (Additional file **9**)  Additional file 9. Supplemental table S1. Differentially methylated CpG sites (DMCs) from analyses in alveolar macrophages for TB status. Merged list of DMCs from Pat, Exp and Con contrasts using absolute MMD > 0.2 and Ajd.p-val < 0.05. Supplemental table S2. Differentially methylated CpG sites (DMCs) from analyses in alveolar T cells for TB status. Merged list of DMCs from Pat, Exp and Con contrasts using absolute MMD > 0.2 and Ajd.p-val < 0.05. Supplemental table S3. Differentially methylated CpG sites (DMCs) identified between Linköping and Lima patient samples (n= 2+2) in Alveolar T cells with Adj.p-val <0.1. (No DMCs identified in HLA-DR). Supplemental table S4. Common Differentially methylated Genes (DMGs) from analyses in alveolar macrophages and T cells for TB status. Using relaxed cutoffs MMD > 0.1 and Ajd.p-val < 0.05. Supplemental table S5. Differentially methylated CpG sites (DMCs) identified in alveolar macrophages for IGRA status with MMD >0.1, Ajd.p-val < 0.05. Supplemental table S6. Differentially methylated CpG sites (DMC) identified in alveolar T cells for IGRA status with MMD >0.1, Ajd.p-val< 0.05

Genes (73): HAPLN1 LMTK1 ATG7 FHIP2A GALNS TMEM273 NET1 CACNB2 TP73 S1PR2 CLCN6 MAZ SP6 NXN CATIP FYN CHRNB4 HHLA1 RHOBTB3 SPATA13 TVP23A HNRNPF PIEZO1 PRDM16 FAM120B MT2A SLC43A2 UGT2A3 HSF2BP WDR45B ARHGAP26 TP53INP1 MSH6 PRKAG2 TMEM163 ZFP36L1 COPB1 SFTA2 SLC6A7 THSD4 CYSTM1 PRKCZ GARIN1B APEH SERPINB9 CHST11 MICA PGAM2 ARSG LIME1 ADAMTS14 PSORS1C1 CLMN RAD51B ENOSF1 SMYD3 GABPB1 CCDC146 TRIP13 PSRC1 CHLSN KBTBD11 LSM12 UBALD2 CDK2AP1 PPP6R2 MIB2 DKK3 KCNMB3 DENND3 DOK2 FAM193B CDC42EP3
Column: 13148_2022_1390_MOESM9_ESM.xlsx-TableS2_CD3_TB_DMC-Unnamed_3

Genes (10): ABR DMBX1 AIRIM TRIML2 PIAS4 SDK1 CASZ1 HLA-DQA2 KCNK16 HLA-DMB
Column: 13148_2022_1390_MOESM9_ESM.xlsx-TableS3_DMC_Pat_cd3_padj0_1-Unnamed_3

Genes (135): IQCE TRIM10 NOTCH4 SSBP3 SP6 E2F7 WDR1 EGLN1 PLXND1 WDR90 LIPC CLSTN1 GARIN1B CAMSAP1 ECE1 PTPRN2 SFTA2 TMEM102 MAD1L1 OTUD7B CFAP46 TP73 MYADM TIMP2 COL6A5 MYO9B ANGPT2 GNMT DTX4 LMTK1 IQSEC3 DGKA CLGN SUB1 SYNJ2 GATAD2B FAM120B TREM1 CD93 PLXNA2 ADGRD1 FAM193B TMEM163 CD22 MBP ATP11A LSP1 PRKAG2 LRCH1 SORCS2 FBRSL1 CDK2AP1 TM4SF1 ATP10A ELMO1 PSMB8 PIANP PIK3CD ASPH BCAR3 SPEG KAT6B KLF3 ASB1 XXYLT1 TBCD MFHAS1 ACOT11 ARID5B BANP FHIT ETS1 FBXO38 ST3GAL1 LRRC61 NAPB FOXP1 ATG7 ADARB2 WBP1L SVIL KCNQ5 RASA3 SGK2 CD80 SH2B2 RAPGEF1 CDH1 SH3TC1 MAN2A2 DENND3 VPS45 REEP4 GALNT2 VGLL4 UBR4 SHC1 SH3BP5 RNF11 INS-IGF2 LRRFIP1 PGGHG NHLH1 CCHCR1 HLA-DQB1 NCLN PLEC CAPN3 C8B LYST MAST4 NYNRIN RGS12 MAPRE3 DIP2C PCDHB6 GRHL3 VWA3B PRDM16 COL18A1 ACSF3 CARHSP1 FHIP2A MGAT5 TLCD3A RNF222 MACROH2A1 IQSEC1 RTN4 RBM19 GRB7 DKK3 BTNL2 CHST11 GRK6
Column: 13148_2022_1390_MOESM9_ESM.xlsx-TableS4_Common_DMGsList_0_1MMD-Unnamed_3

Genes (744): CHCHD3 SNRPG PCDHGA4 ANXA6 HCN2 CUL3 LYG2 EGR2 RBPMS SFR1 ASIC2 SHCBP1L DNMT3A ULBP1 DYNC1LI1 COL15A1 TDRD1 MAGI1 TRAPPC9 MCF2L ARL13B FAM91A1 DLGAP1 GDPD5 TNIK ZCCHC14 GP5 HDAC7 SH3D19 CRYBG3 LACTB2 FTH1 RAB1A KIFC1 GRIK4 CIAO3 ACOT11 SLC22A1 SLAIN2 SHC2 CYP19A1 XPNPEP1 OR51L1 CDX1 ZNF263 SMAD3 ZNF609 PEAK1 HEPN1 MMP9 TBCD ANKK1 ARID5B LSAMP CSMD1 GIGYF2 IMMP2L KCTD2 FBXO31 PIP4P1 FAT1 SH3PXD2A ZBTB20 PAPSS2 ATP10A PCDH17 EXD3 INF2 CNGA1 DLGAP4 ATG2B KANK3 RGS12 PTRH2 KHDRBS3 TIMELESS CXCR6 TENT4A MELTF PSMD14 TMEM140 TSBP1 GSTA3 LSP1 FAAH ADCY10 APOC1 JAK1 NTAN1 MAP4K4 EHF ZNF366 MSI2 ANKS1B RPTOR FKBP5 SLC25A17 SPATA31A3 MRGPRX1 CEACAM8 DLX3 STK24 CCDC92 ST7 CDHR5 PRKAR1B TNS3 PRR4 GNG12 MYO1H CDK8 TUBA1B RTN4 GZMB PDE4D ACCSL ANKMY1 LHFPL2 IGF2BP1 DPPA5 TMEM92 PEX6 L3MBTL1 TIA1 NCOA4 ICA1 EFHD1 PTS ZMAT4 TENM2 HPR OR10W1 SCARF1 ARHGEF28 ARHGEF10 SERINC5 NRXN3 LNX2 METTL27 DIPK1C NEK7 SLC8A1 CNOT8 LAMA2 SLC35D4 LRP12 FANCA STK40 HLA-DPA1 CCDC172 COL28A1 ABR LRMDA SUB1 GFRA4 PCDHB5 DGKZ EPB41L4A CLDN15 CD247 CHD1L SIRPA CES2 L3MBTL3 NEUROD1 FDFT1 RUNX2 ZBTB7C LMNB1 CAV1 WDR36 CUL1 ETV6 LARP4B AMBRA1 PPP2R2B ZNF251 BANP LRRC41 LFNG RGS14 GOLM2 OR11H4 KLK9 GSDMD SCOC ZBTB40 BRCA2 TM9SF3 TRERF1 KRTAP19-8 MTNAP1 SCHIP1 TUBB8 ARHGAP22 CEP55 KRT82 R3HCC1L ADGRG1 GGA2 YTHDC1 PLXND1 CREB5 MAP1LC3B2 RIMBP2 OLFM4 ZFYVE28 SLC37A1 L3MBTL4 SLC13A3 MTCL3 ADPGK SMG6 IGSF21 GET1 CHRNA9 MAP4K2 THOC1 RWDD1 TNXB ASPDH CCL3L3 ZGPAT TTC3 PRR23C PIP4K2A PTDSS2 JAKMIP1 CTBP2 ZSCAN18 ARRB1 PER3 MPC1 PLEC TTC33 KAT6B EXTL3 PTPRN2 TNFRSF1B UBE3A FGF7 NELFB ST6GALNAC3 INSYN2B CPO OR8K3 DNAAF5 TMEFF2 IFFO1 SBF1 NPFFR2 CDYL ARID1B PLEKHA5 RYBP ZDHHC24 NEBL UBIAD1 ABO WFDC10B REX1BD TACC3 PCDHGB1 C17orf67 CERS2 BAIAP2L2 IL1RAP PRDM16 IFT80 UBE3D ADPRM LLGL2 DIP2C RNF216 TSHZ2 PACRG MYDGF TMC8 PBK SLC43A2 AIFM2 PTGR3 NRXN1 A2M PIGU SMPD1 TBXT ANTXR1 DNM3 NCR1 KRT6C ATG3 UQCRB KRTAP12-2 ATXN1 MS4A15 PCDHB1 ANKRD11 CTNNA3 SRD5A2 NFIA SLC9B2 CACNA1E BNIP3 KLF7 LRPAP1 C10orf105 ERI3 PIAS1 FAM43A PANK1 IFITM5 IGFL2 DCUN1D5 FGR DENND3 TNFAIP6 ATE1 GNA12 SYCP3 NEDD9 DUSP8 LYST STEAP3 HAS2 POTEF PCDHB11 THEMIS RBM11 BRF1 TMPRSS3 GTF2H3 AFDN CDH4 ACSF3 GRIP1 EGLN1 KDM2A ARHGAP26 RPP30 SH2D4B CLNK RFPL2 VIPR2 ERG BTNL2 ARHGAP10 CHLSN FRMD5 AQR TCP10L ARHGEF7 ASB8 S100A9 MPZL1 PLS1 LMF1 KIF26B CDK6 CDHR1 CRYBA4 NAALADL2 LRIT2 SCAND3 AK8 CACNA1C ATP11A S1PR3 GJA5 ITIH5 SPON1 PLEKHO1 CYP46A1 KRTAP25-1 SPATA16 APEH TEAD1 GRK2 TSGA10 CD5 PRAG1 DCUN1D2 CACNA2D3 IDO2 ZW10 GFPT2 ZNF783 VSIR CD34 KCNQ1 CTSS C5orf24 MYO1C PCDHA7 NCOA2 ECHDC1 TARS1 BNIP2 BRAF ZNF552 SSMEM1 TFDP1 TECR RBM46 NADK2 ESRRG ZNF594 RNGTT FMNL2 LMOD1 ARL15 TAP2 MAD1L1 ASB1 CRTAC1 MYLK3 FANK1 ANK1 PPP1CC ATRN NR2C2 PCDHGA2 MYOF ZNF311 NT5C2 ERBIN SLITRK6 RAP1GDS1 CDKAL1 AKAP12 DLC1 AKIP1 SMYD3 ZGRF1 ZNF502 IQCB1 RAPGEF5 LRBA JARID2 PRR23A ARHGAP28 DHX29 KIF21B CRAMP1 CCDC152 ARHGAP31 CD38 FRAS1 TSKS ASAP1 STIM2 CSTF1 OR4S2 MS4A1 WDR47 USP32 TCF7L2 EEF2 SLC17A4 GSAP FGF18 GPR21 POT1 VHL NLRP4 IQGAP2 EPB42 LRRN1 TJP2 TSPAN12 KCNMB2 WIPF1 ABCE1 NSD3 SULT1B1 SLC25A13 AMMECR1L OR8A1 D2HGDH CARHSP1 ZNF521 VWDE BCL11B AGFG2 ZNF195 NBAS SIM1 SCD SORCS2 TC2N ADAP1 HTR4 GPN3 LMTK2 STK36 EHD1 ERLIN1 DAD1 C6orf47 MTCH1 STK32C CABIN1 ABLIM2 CDH23 ARHGEF26 UCK2 MAFG BMPR1A ZNF365 CALCR ZMYM4 MYORG MYO15A MYT1L PTPRK PCDHB6 MRPS27 PLCL2 TRAF3IP2 IGSF5 NRP2 INSIG1 ROR2 MDN1 NSUN6 ADAMTS2 RAB11FIP1 KLHL29 USP50 STH FLOT1 SLC12A7 VAV2 ADARB2 DNAJC15 GLI4 SLC17A7 GNL1 CNTN1 ABHD15 GALNT9 SNTG1 RASA3 BRCA1 NDUFS4 LRRC15 MFAP3L GPA33 REV1 PITPNC1 EIF5A2 ZRANB2 ARMH1 GPHN RBM33 KRT222 FNDC3B EHMT2 ZNF541 INSC PASK SRGAP1 ZNF146 PTCHD3 MAP2 CCSER1 NHEJ1 PRDM9 MEOX2 MYO18A ASPA CALD1 HOXA3 EBF1 MGMT UHRF1 HOXA5 TPK1 ANXA2 GPR19 DOCK6 CFAP70 CFAP61 CPTP ZNF787 GASK1B MYRF FARS2 RXRA NTN4 COMMD10 ZNF292 VAV3 ABCG2 USP54 SLC5A11 MEF2D SLC35F3 TPST1 LHFPL6 GTSF1 TTYH3 CEP76 IQCE CMIP SLC6A12 GABRG3 KCNQ2 FOXP1 ELMO1 TSC22D4 TENM4 PIK3C2B VCAN ANO10 LCORL NINL MAML3 SPATS2L CCDC146 ARHGAP8 GPBP1L1 AHCTF1 BUB1B CYB5R3 LARGE1 ADAMTS7 RNFT2 LRCH1 RCVRN NOP10 GPR26 RERE CCPG1 HOXA2 HAPLN1 BCAN PROSER1 SHCBP1 KCNK10 SSTR4 KRTAP5-10 RYR2 RAPGEF1 KIAA0513 ZNF420 DDX46 TCF12 SEMA6D MECOM PHGDH KLF12 DRC10 HAVCR1 SYNPO2 CNGA3 GBP2 HDAC4 ASH1L SMIM3 BARX2 LRRC4B CNOT6 ELK3 ITGB5 ADGRV1 GABBR1 FAM169A COL5A2 ZNF816 ITGA6 SLC27A3 TGM5 CDK1 RFTN1 ACAP3 ST3GAL3 CDCP1 THAP2 SPTBN1 TGFBR1 GRIK2 NR4A2 KBTBD11 IFT140 SCAF11 ATXN7L1 HS3ST3B1 PALLD PDGFRA ALKBH7 GNPNAT1 FBXL18 GGPS1 SORCS1 RASSF3 SDCCAG8 NSD2 SGK2 SLC16A1 HIVEP3 HLA-DRB5 PFKFB4 CREB3L2 LIFR XPO6 OR3A2 WRAP73 IGDCC4 MAN2A2 CCNY HOXD3 PLXNB2 TAMALIN MOB1B HLA-DOB PRKAG2 PNPLA6 LIMS1 AFAP1 UBR4 TRIM33 TEF CPA6 ZFHX4 PI4KA SMC4 UBTD1 CLPB DNAJC13 COL3A1 FBXL6 GPR158 ZNF813 BRI3BP AGAP1 RBM19 MDGA2 SLC22A3 CSNK2A1 TSNARE1 ELAC1 MAPK8IP3 ABCC3
Column: 13148_2022_1390_MOESM9_ESM.xlsx-TableS5_HLA_IGRA_B_DMC-Unnamed_3

Genes (798): PPM1F RPS6 CCND3 CD72 METTL22 DUT CD86 ADCY7 CAMKK1 OXT LSM12 TAP1 ARHGAP26 AFF4 EFR3B LIME1 POLR1B FLNC SLC10A4 SPARC VWA3B CNTN6 BEGAIN CACNA1C RAD51B NLK TTLL2 RSPH14 SLC2A1 PKP3 GPT LST1 PRKAG2 PITPNM2 GNG12 RNF220 FYN PTPN7 ERICH1 TBC1D14 TOM1L2 ELAVL4 PCDHB14 NIPAL2 APOC2 IRF8 UPF1 PRR5 S100A14 CEP350 MAGI1 ATP1A1 HSF2BP SOD3 ETNK1 STX5 NFRKB CTSZ BCL2 KCTD5 SHKBP1 DRC7 ITPK1 LRRN4 SLC11A2 LIPC FAM107B CS TMEM202 RALGAPA2 USP10 SULT1C4 PPFIBP2 DAB2 RNF222 PAX1 SAMD4A LRRC27 ARSG SH2B3 DUS1L ABHD2 ITGAE ARHGEF16 SLC6A12 ADARB2 KSR1 PCDHGA2 LAIR1 AEBP2 DPEP2 PBX4 ASAP1 PRKAR1B SCARB2 LRRC8D FRMD4B RAB5C HPGDS NTN1 LCE1F NKX2-3 PADI4 FGGY XIRP2 ENTPD1 DNAH17 COPS3 FCER1A CYB5B ZBED2 LILRB5 CSF2RB ARHGAP32 SLC36A3 TACSTD2 RETN ACOT11 SMG6 VCAM1 ABTB2 HEYL FAM91A1 FBP1 CLDN1 MYOF CADM1 SIGLEC9 SLX4 EFHB CCDC6 TMEM33 CLUL1 ZFP36L1 TLR6 NR4A2 HLA-DPA1 CCDC93 PTCRA FXYD2 ZBTB45 MUCL1 TPM3 POLR1G YPEL3 ZNF875 RAI14 CHD3 MICAL3 RXFP4 VNN1 NPR3 MEFV CASP1 ETV7 RREB1 GNA12 STYXL1 MSH6 GPSM1 SMCHD1 CNP PGLYRP1 RASGRP3 KIAA0319L ASTN1 MPEG1 FHIP2B KIAA0930 EPHA4 HHEX KANSL2 DUSP14 RHOBTB3 HNRNPH3 ANKS1B SMOC2 ABAT SIGLEC16 ERCC3 ENG SLC25A38 TET1 TRPV3 CYSTM1 IKBKE ABHD16B IRAK3 RNF39 SIGLEC12 RGS19 SLC12A7 MCF2L S100A9 WNT5A CCR1 PI16 ETFBKMT FOXK1 TTF2 IL31RA TAP2 LCN6 RNF19A HNRNPF TP73 ASPHD2 PIK3C2B LPCAT1 BCL2L14 VTN KANK3 S100B STK10 NSFL1C SPI1 RRP12 ERBB4 PTPRA DSE IL31 SBF1 SLC9C2 LRP4 RHOG TNS3 MMP17 TERT MSRB3 FCER2 TMEM115 TTC9 PCNT SLC29A3 SLCO2B1 GHRL RORB PAQR6 MAP3K7CL DNMBP C5AR2 MMP19 DHRS3 ADGRE1 MED12L EHD3 CCDC47 WDTC1 PHACTR1 ARHGEF3 KEL DRC8 TRIM69 SHANK2 SPTBN1 SLC25A32 RARA ASXL1 KRT82 RIN2 TNFRSF10C DAB1 COMT GRB10 SCIMP SHANK1 LOXL1 AASDH HLA-DMB NFATC2 HIPK2 PLEKHH3 ANKFN1 DHX16 FGR NFE2 OSBPL3 ITGAM CREM TMEM150B CEP85L TSGA13 NOM1 FARS2 SPACA6 TTC39C RUNX3 PKNOX2 ACVRL1 BACH2 POMGNT1 IFT140 SORL1 SECTM1 ARL16 PRKCZ CACNA1B UBAC1 SLC2A6 CD300LB WDR82 ZNF710 ALG1L2 HSPA8 MYB MAB21L4 CLSTN3 FCER1G HSPA14 WDFY4 PEX6 KRT9 CDHR1 RPS6KA1 PLPP3 SMAD6 SMURF1 LRP5 RAPGEF1 SRPK2 IRF4 FNDC3B CCND2 CYP2F1 NDRG2 ACACA KCNH2 ITPRIPL2 TREML2 MAD1L1 EHMT1 PCDHB7 SDK1 SRSF1 SGK1 MRFAP1L1 SMARCA4 MAML3 VASP RGS12 MEX3A GASK1B POFUT4 PLA1A SERPINB6 C11orf21 CDK2AP1 VASN KCNC4 HNRNPD FOLR3 ZNF689 BEST1 GJC2 RABL6 LRRFIP1 MS4A3 PTPRN2 CCL25 ZFHX3 ACSF2 LYG2 LBH HRH1 RAP1A PLBD2 CD300LF OSBPL10 SUPT3H PRDM8 VPS13D DOK1 COA1 IL5RA CBX2 CCL4L1 PLCG1 SEC23B COL5A1 MTUS2 TREM1 SEC14L5 PCDHB6 RAC1 PLD4 LIPA CYFIP1 FRMD4A SUCLA2 NCOA4 MTHFD1L OCSTAMP ARHGAP10 ROPN1L GNG7 ZCCHC8 SPO11 TCEA2 CLEC4A IL27 RBMXL2 SYT12 CENPN MFSD6 HIVEP3 IER5 PILRA BIN3 ADCY9 DEDD HSBP1L1 ANKS6 PRKCA HOXB2 ADAMTS14 P2RY6 CAPZB LFNG IKZF1 ZAR1 AGAP2 PRDM16 TRIM13 FMO4 RBM23 CHST11 CNTRL CD244 LMO7 BORCS6 LCN10 PRKRIP1 SKAP2 MYT1L SNX8 ZMIZ1 RBBP8NL HLCS HUNK PIGT TNRC6B ADGRE3 CXCR2 FHIP2A EFCAB12 GSTP1 KIF13B RNASE2 AMZ2 ZNF385A PLBD1 ZNF385D AIF1 FAM89A ADAP1 KCNIP1 COL11A2 CARD11 MCRIP1 GLI4 RFX8 SIRPB1 SPART TNFRSF8 DDAH2 PCK2 FFAR2 CXCR4 ITGB2 MAP3K11 CD93 ZNF827 MEF2A STK39 MYO7A MKNK2 CHL1 ACSF3 LPIN1 NXN CUX1 MACF1 IL40 NOX4 C19orf38 TXNL4A LSP1 NCOR2 P2RY12 P2RX1 SLMAP SGF29 SERPINF2 AMDHD2 LCK FOXN3 KCNE1 CTNND2 CD1D MIB2 RPS6KA2 TPST2 MAS1L CUBN PFKFB3 DGKZ RASAL2 DKK4 UVRAG ANKRD37 MS4A7 CARS2 M1AP CHST1 DPYSL2 PIK3R6 RNASE3 PSTPIP2 TYROBP LYSET HDAC4 ANPEP MINK1 LIG4 UVSSA TIMP2 ZBTB16 TBC1D16 RETNLB RAB6B ACCS ZNF438 RSRC2 ENTREP2 WDR86 KRCC1 KRT80 IRF7 SARDH CACNB2 CYRIA PLXND1 C4BPA NT5E HS3ST3B1 LPP FLOT1 ABR HOXC4 TBC1D3C FKRP PCYT1A CAND1 VN1R5 TMEM229B CHRNB4 RAB26 SMIM11 PANK4 RABGGTB ITGA5 ZNF274 LIPN ST6GALNAC1 POR GOT2 CDC40 TM6SF1 KRT6A ACTR3C BCAS4 TBXAS1 EHD2 BFSP2 MKNK1 CD34 TRIM27 VPREB1 TAS2R40 HDHD2 GRINA SEL1L DRG1 PSORS1C1 PTAFR SAMD11 ETFB TLE1 DIP2C SLC6A3 CREB3L2 REEP4 NME3 OR11G2 NTAN1 TXNRD1 TOP1MT DDR1 LRRC43 SESTD1 WDR97 MRPL28 SH3TC2 JARID2 PI4KB USP49 SFRP2 WDR49 RPS12 DPPA4 PITPNB RFFL ARMC8 NDNF ABHD12B HORMAD2 HK2 ABCD2 FBXL7 CRY2 CACNA2D4 SIN3B DNAJC7 STAB1 SSBP3 IRGM NRP2 TMEM184A FGF17 PTK2B COX19 ZCCHC14 MED16 PRDM9 CLMN CDC25B WIPI2 PCDHB5 PPT1 MBP NGEF PSMA1 RNF216 ATF7 SLC37A3 UIMC1 UBR4 TNN NINJ1 TTLL8 CBFA2T2 ADORA3 PLCH1 EVA1B COL18A1 ADCY3 SPN ATXN1 DENND2D CTSG PIKFYVE IFITM1 ANAPC16 PLS1 RTN4RL1 CCDC51 TAPBP CCL3L3 RPL3 OSCAR NOTCH4 ALDH3B1 PIK3CD SYNGR3 EGR3 EHD1 RNF207 HLA-DQB1 TBC1D23 BRD2 MIDEAS SH2B2 PXDC1 ATXN7L1 OR1E1 DNAH5 ADAMDEC1 FAM53B KIAA0513 CTTN RPTOR GLRX D2HGDH ZFPM1 AKAP13 SLC43A2 HPCAL1 NOD2 SPATA13 SRP68 ADGRG3 TNR TRPM2 SORBS1 EIF3B FOXK2 CCDC121 RIN1 DNMT3A WTIP IL17C CHCT1 FHL3 ACVR1B AFG2A SPTBN4 SLC4A8 AP3S2 CASTOR2 CAPN8 COL6A2 PFKP TM2D3 SDCBP2 EBF1 FOXP1 MED11 TSNARE1 MMADHC SLC6A7 CAMTA1 FADS2 CSF3R RBM46 CHST12 MGRN1 ITGAL COTL1 ANKFY1 SLC39A4 HSPB6 ADGRG5 DOK3 DTNB ARAP1 FNTB SUN1 PDSS2 FRAT1 SMYD3 NOTCH1 LRRC8A SNORC HTR3A HNRNPLL TGM5 LRRIQ3 ITSN1 SMCO4 RASA3 NLRP3 ADK NCF4 CPEB3 TRIM39 VAX2 ASGR2 PCDH9 PCDHGA4 SERF2 CCRL2 LANCL1 LRRK1 SLITRK5 HHAT MARCO REX1BD FCGRT SHBG DTNBP1 EXOC3 SST PADI2 LHFPL2 FMNL3 CTPS1 KCNG3 RELT AVPI1 MAN2A2 MCTP2 ADPGK ARMC12 DCUN1D2 SART3 B3GNT2 FHAD1 STARD3
Column: 13148_2022_1390_MOESM9_ESM.xlsx-TableS6_CD3_IGRA_B_DMC-Unnamed_3

Paper: PMC9758029
